Paper: PMC7718063
Source: Rummagene, which extracts columns of genes from supplementary tables. Genes are given as human symbols even where the study used another organism, and not in the table's order.

Column: BMRI2020-2901589.nxml--Target
Caption: increasing number of studies have investigated the mechanism underlying SOX2-OT upregulation in cancer cells (**Table 3**)  SOX2-OT is regulated at the transcriptional and posttranscriptional levelsNSPc1MTA3SOX2IRF4YY1ARSOX3miR-211miR-375
Genes (7): AKT2 CFL2 FOXP4 HNRNPA2B1 SOX2 SOX3 ZEB2

Column: BMRI2020-2901589.nxml--Factor
Genes (6): AR IRF4 MTA3 SOX2 SOX3 YY1
